Paper: PMC4360667
Gene lists read by software from the paper's tables and supplementary files (Rummagene). Names were converted to human gene symbols, whatever the organism studied; row order is not kept.

Column: psp40004-00e9-sd2.docx-0-target_gene
Genes (79): PDCD5, DHFR, HDAC3, SSX4, HDAC4, HDAC7, TLK1, THEM4, NOS1, ABCD2, MMP9, HDAC1, DDX21, HDAC6, YY1, SLCO1A2, RASSF1, CYP1B1, TOP2A, ABCC6, CYP2D6, ABCC3, SLC10A2, KIF11, FKBP3, HDAC8, FKBP1A, ZNF143, KAT2B, FKBP4, ATP6V0C, GSDME, IL2, SSX2, NDOR1, SLCO1B1, SSX5, HDAC5, DIRAS3, CCL2, HDAC2, FKBP10, WT1, CYP3A4, SLC18A1, IL17A, GSTA1, TNF, ABCC10, ABCB5, SLC22A16, TLK2, HSF1, HIF1A, NFKB1, SETD2, SSX1, ALOX5, ABCC2, ABCB10, PRRT2, KIF23, CBR1, ABCC1, FTHL17, ABCG2, GLMN, TIMP1, CCAR1, HDAC9, RRM2B, SLCO1B3, GSTM1, BDKRB1, FKBP5, TOP1, SLC22A5, HDAC10, LAPTM4A
